Paper: PMC10345223
Gene lists read by software from the paper's tables and supplementary files (Rummagene). Names were converted to human gene symbols, whatever the organism studied; row order is not kept.

Column: Table_4.xlsx-LTB_vs_HC-Gene_Symbol
Caption: their top five targets and pathways and visualized further as a miRNA-mRNA-pathway interactome ( **Supplementary Files 4**)  Top mRNA targets of upregulated miRNAs and their related enriched pathways from various group comparisons for miRNA-mRNA-pathway interactome visualization (LTB vs HC, DS-TB vs HC, DS-TB vs LTB, DR-TB vs HC, DR-TB vs LTB and DR-TB vs DS-TB)  Click here for additional data file
Genes (5): SACK1A, ECM1, PPP1R14A, TUBB8, SYNDIG1L

Column: Table_4.xlsx-DS-TB_vs_HC-Gene_Symbol
Genes (5): STMN1, MAP3K3, DAZAP2, FOXO1, ELOC

Column: Table_4.xlsx-DS-TB_vs_LTB-Gene_Symbol
Genes (10): DAZAP2, OLFML2A, AASDHPPT, IRAK1, RACK1, KIAA1958, CD226, UBE2G1, MBD4, POU3F1

Column: Table_4.xlsx-DR-TB_vs_HC-Gene_Symbol
Genes (19): MDFIC, RABIF, KPNA1, SH3BGRL, NKAPD1, PNRC1, CENPM, CAPZA1, STC2, ARL13B, FRY, RBMS2, TMEM18, FMC1-LUC7L2, TSPAN3, LUC7L2, PTCHD1, PROSER2, KLHL11

Column: Table_4.xlsx-DR-TB_vs_LTB-Gene_Symbol
Genes (15): NAP1L1, SHE, SLC33A1, CEP20, AMD1, DDIT4, KIF3A, CYP20A1, GFPT2, PTGS2, TSPAN3, CNEP1R1, CCNB1, ZDHHC24, ZEB1

Column: Table_4.xlsx-DR-TB_vs_DS-TB-Gene_Symbol
Genes (5): PDCD4, ISG20L2, PLAAT3, PDZD8, RRP1B

Column: Table_5.xlsx-DS-TB_vs_HC-Gene_Symbol
Caption: targets and pathways and visualized further as a miRNA-mRNA-pathway interactome ( Supplementary Files 4, **5**)  Top mRNA targets of downregulated miRNAs and their related enriched pathways from various group comparisons for miRNA-mRNA-pathway interactome visualization (LTB vs HC, DS-TB vs HC, DS-TB vs LTB, DR-TB vs HC, DR-TB vs LTB and DR-TB vs DS-TB)  Click here for additional data file
Genes (43): FGF2, GID4, SPCS1, TMEM127, CCDC6, SESN2, MYO1D, YY1, FHIP2A, SLC1A5, LDHD, PTEN, CFAP68, ABHD15, TIPE1, DAZAP2, QRFPR, MAP3K3, FOXO1, WSB1, CAPRIN2, STRIP2, ESYT2, SLC38A2, ABLIM1, PFKP, STMN1, C15orf40, AGO3, FKBP14, ATP1B3, GINS2, ELOC, C9orf40, HMGB1, MYH9, METTL8, ASB16, BACE2, KPNA2, KPNA6, RNF115, ORAI2

Column: Table_5.xlsx-DS-TB_vs_LTB-Gene_Symbol
Genes (46): CAMSAP1, SREBF2, DTWD2, PRNP, UBE2G1, PTK6, KIAA1671, CTSA, OLFML2A, CD226, ZC2HC1C, MED18, ZNF487, SULT1B1, MTDH, AASDHPPT, CSDE1, IFITM3, RAB1B, CPEB4, HINT1, UBE2A, RPL35, CDC50A, KCND3, LONRF1, ZNF486, GOLGA2, MBD4, RACK1, ZNF772, PLXNA4, ZBTB25, ACTG1, HAUS5, CCDC6, CAMSAP2, TMEM101, HOXA10, CRCP, NDRG3, IRAK1, LGSN, FHIP2A, NEURL1B, NAA30

Column: Table_5.xlsx-DR-TB_vs_HC-Gene_Symbol
Genes (67): ZNF154, HMBOX1, TMEM18, KPNA1, RDH11, IQSEC2, FMC1-LUC7L2, CDC50B, RNMT, ACER2, MPZL1, XRCC6, SH3BGRL, RBMS2, PROSER2, ADAMTS5, SMYD4, F2RL2, VPS28, YKT6, CENPM, CELF2, ACSL3, UBE2D1, LEPROT, KLHL11, FOXK2, NOP53, ZWINT, TBC1D13, ERCC1, MAP2K1, SLC29A1, PTPRB, TOR1B, RAB11FIP4, EBNA1BP2, SIX4, PNRC1, PLEKHG7, CIITA, SYNCRIP, MKI67, LIN54, METTL8, CYP20A1, LUC7L2, ACTB, ZNF652, CELSR3, CAMK4, ETNK1, ZDHHC21, AIRIM, YWHAE, NRXN1, CLIP1, UBE2V1, CRNKL1, STC2, HDGFL2, PEDS1-UBE2V1, MYO18A, PEDS1, MKLN1, TSPAN3, CCNB1

Column: Table_5.xlsx-DR-TB_vs_LTB-Gene_Symbol
Genes (142): BMP8A, ACSL3, IER5, RBM22, SH2B3, NOL9, HSPA6, NKAP, CCS, NEK7, LCOR, SLC25A5, GPRIN2, FMC1-LUC7L2, PAK4, CLTA, DDIT4, EDEM1, NRXN1, GM2A, SKI, GFPT2, HSPA1B, AMD1, OSMR, STYX, ZNF157, CD55, RCC2, ERCC1, ZDHHC21, LUC7L2, POU3F3, PRPF6, COPA, PGRMC1, TMEM236, TATDN3, VEZT, PLEKHG5, ABCF2, KCNJ15, VHLL, SHCBP1, RBMS2, LIN54, TOR1B, CYTH2, AKIRIN1, SLC10A7, TXNL1, ZNF652, TVP23C, PEAK3, CCNB1, SIGLEC9, SHE, NT5C3A, GPBP1L1, PDZD8, ATP1B4, TSPAN31, GDPGP1, TOR1AIP2, SH3BGRL, LYRM4, ATP5F1B, SNRPD1, MKLN1, SLC29A1, CAD, TSPAN3, AKAP11, EPB41, ZDHHC24, LEPROT, ENTPD5, PPIA, CNEP1R1, REL, TMEM18, RPL3L, KIAA1586, DDB1, ESRP1, AMH, GPAT4, GTF2H2, CDKN2A, MTMR12, REPIN1, FBXO47, FAM193A, UGDH, OTUD5, NPTN, CLIC4, WDR17, SKIDA1, ERAP2, MTRF1L, CDC6, EIF4G2, DUSP1, CRLF3, ETNK1, ZFX, CASZ1, ARGFX, FAM120AOS, MRPL36, PTGS2, GMEB2, PIK3CD, TMEM239, ZEB1, NAGK, OR2A4, TENT4A, ZBTB8B, MED29, CRIM1, ESYT2, VEGFC, CYP20A1, LIPH, SLC33A1, SMARCA5, MT-CO1, HOXC8, ARPIN-AP3S2, MRPS16, AP3S2, ZNF124, COX20, RARS2, NAP1L1, KIF3A, ENG, ZNF629, SLC9A7, RAC1

Column: Table_5.xlsx-DR-TB_vs_DS-TB-Gene_Symbol
Genes (6): PDZD8, PLAAT3, SYNJ2BP, ISG20L2, RRP1B, PDCD4
